Paper: PMC8944057
Source: Rummagene, which extracts columns of genes from supplementary tables. Genes are given as human symbols even where the study used another organism, and not in the table's order.

Column: 13023_2022_2280_MOESM1_ESM.xlsx-Sheet1-Supplementary_Table_A_Frequencies_of_Genetic_variants_in_HSP_in_African_populations_reviewed_in_gnomAD_database
Caption: (Fig. 2). The commonest gene harbouring a pathogenic variant identified in HSP cases, was SPG**1**  Additional file 1. Table A: Frequencies of genetic variants in African populations with HSP reviewed in gnomAD database. Table B: Frequencies of genetic variants in African populations with CMT reviewed in gnomAD database
Genes (25): AP4E1 AP5Z1 ATL1 B4GALNT1 C19orf12 CAPN1 DDHD1 FA2H FGD4 GBA2 GDAP1 KIF5A LMNA MPZ MTMR2 PRX SACS SBF2 SH3TC2 SPAST SPG11 SPG7 TFG UCK2 ZFYVE26

Column: 13023_2022_2280_MOESM1_ESM.xlsx-Sheet1-Unnamed_1
Genes (29): ALS2 AP4E1 ATL1 B4GALNT1 CAPN1 CCT5 CYP7B1 DDHD1 FA2H FGD4 GARS1 GBA2 GDAP1 KIF5A KLC2 LMNA MPZ MTMR2 PLEKHG5 PRX RNF170 SACS SBF2 SH3TC2 SPAST SPG11 SPG7 TFG ZFYVE26

Column: 13023_2022_Article_2280.nxml--HSP_type
Caption: where consanguinity is high [37], most of the cases published showed AR inheritance (Table **2**)  Genetic causal variants of Charcot-Marie-Tooth (CMT)-related disorders reported in African populationsPop FreqCMT2B1CMT4ACMT4B1CMT4B2
Genes (17): AP4E1 AP5Z1 ATL1 B4GALNT1 C19orf12 CAPN1 DDHD1 FA2H GBA2 KIF5A SACS SPAST SPG11 SPG7 TFG UCK2 ZFYVE26

Column: 13023_2022_Article_2280.nxml--Gene
Genes (20): ALS2 AP4E1 ATL1 B4GALNT1 C19orf12 CAPN1 CCT5 CYP7B1 DDHD1 FA2H GBA2 KIF5A KLC2 RNF170 SACS SPAST SPG11 SPG7 TFG ZFYVE26
